Gene lists read by software from the paper's tables and supplementary files (Rummagene). Names were converted to human gene symbols, whatever the organism studied; row order is not kept.

Genes (12): ATP11A, DAZAP1, DPP9, DSP, FAM13A, LRRC34, MAPT, MUC2, MUC5B, STN1, TERT, TOLLIP
Column: 41514_2026_434_MOESM1_ESM.pdf-7-Unnamed_1

Genes (22): AKAP13, ATP11A, DEPTOR, DPP9, DSP, FAM13A, HECTD2, IVD, KIF15, KNL1, LRRC34, MAD1L1, MAPT, MUC2, MUC5B, NPRL3, RTEL1, STMN3, STN1, TERT, TOLLIP, ZKSCAN1
Column: 41514_2026_434_MOESM1_ESM.pdf-12-Gene_b

Genes (5): DAZAP1, PCSK6, SPPL2C, SUCLG1, UBE2Q2
Column: 41514_2026_434_MOESM1_ESM.pdf-13-MDGA2

Paper: PMC13754797
